Source: Rummagene, which extracts columns of genes from supplementary tables. Genes are given as human symbols even where the study used another organism, and not in the table's order.

Genes (7): NOSIP, GXYLT2, PTPN20, ZNF594, EIF1AY, TRIM63, ESPN
Column: 41598_2021_Article_86536.nxml--Statistical_models
Caption: brown module with model 1 is solute carrier family 16 member 10 (SLC16A10) (Table **4**)  Multivariate analysis of variance (MANOVA) test results from association analyses between member genes of the six significant gene modules and early traits of both osteoporosis and atherosclerosis using three differently adjusted models (1–3), as described in the table footnote*. The topmost ranking genes based on the Bonferroni-adjusted p-value for each of the three models are presentedModel 1ZNF594NOSIPPTPN20EIF1AYGXYLT2TRIM63C17ORF28ESPN

Genes (985): PDE3B, ATG12, RHOU, SHQ1, TRAPPC10, AGAP6, GGCT, HSP90B1, ZNF684, EHBP1, DUT, SAR1B, PON2, CD44, ZMYM4, ZNF184, JAK2, ERMN, ATP2C1, SRP19, LPIN1, DBR1, OGA, NKAP, GCH1, RABGGTB, PSMA2, CCT6A, COMMD10, LRRN3, CHM, TM2D3, SYCP2, ISOC1, VAMP4, ALG10B, TMED10, MCEE, CCDC34, PIN4, SRBD1, TC2N, ICE2, TEX2, ARMC10, TAPT1, TLR7, ATP5MK, NFKBIZ, ZDHHC23, BTLA, HERC4, MAGEE1, SLC35E3, LARP1B, ZNF594, ANAPC10, KLRC1, ZXDB, KLHL9, ANKMY2, NAA16, TIMM9, ZNF831, SLC25A13, TTC19, TOMM20, RAB40B, CHCHD1, ACAD11, NUP107, POLR2K, SLC35B4, EBAG9, AFF3, FAM3C, MARCHF1, MAPK6, DHX15, NSUN6, PPM1D, KBTBD3, ZNF706, SCYL3, MRPL48, SLC39A10, DKC1, ABRAXAS2, SYNC, PTGER2, WDSUB1, PAQR3, MRPL39, ZNF25, ZNF451, ZNF280D, PRIM2, USP14, SMC4, TCF12, SEPSECS, RSF1, SKAP1, MOAP1, DNAJC24, APIP, VPS54, CEP290, TAFA2, DEGS1, ZFAND5, NEB, MCUB, NET1, GTPBP4, SNAP23, ZRANB2, CHMP2B, ZNF225, N4BP2L2, TMOD2, STAG1, RAP1GDS1, TLNRD1, STRBP, CYP20A1, RARS1, RBM15, ARHGEF3, CCDC112, MITD1, ZNF329, GPX7, TXK, KLHDC2, PABIR1, NFXL1, RECK, CLIP4, IPO11, BET1, TAF1B, API5, RIC3, MBLAC2, RIF1, ZNF830, FBXO21, SS18L1, NSMAF, THNSL1, ATG5, CLPX, RRN3, NECTIN3, DIS3, ZNF92, YTHDC2, ACKR3, ZSCAN16, POT1, PTGER4, EID3, ZNF782, KIF21A, TRPC1, PWWP2A, CLEC2D, SPCS3, MS4A7, ZC3H11B, RIC8B, STT3B, DNM1L, ZNF836, EML4, STAG2, TAF5, EXOC1, COX20, KLHL12, ELOVL6, ME1, RAD51B, RO60, MAP7, GNPAT, ZBED4, STAMBPL1, SMC6, KHDC4, EXD2, MTRF1, ARL1, CDK14, SET, GOPC, UBA5, ZNF680, VRK2, NIP7, TIAL1, RGMB, SMAD4, SNRNP27, URB2, PMPCB, ZNF333, TFAM, PAK1IP1, DDX20, FAM117B, NUP88, SQLE, MTREX, XPR1, MRPS35, ELF1, CWF19L2, PCBD2, ZNF700, MRPS30, ZNF566, RIN2, RNF103, AZI2, BAG2, MDH1, RPL23A, GPAM, PKIA, ARID5B, ITGAV, TCERG1, CYCS, MED14, ZNF189, CLN5, CIPC, SNX16, EID2, POLR3B, ING1, ZFC3H1, MED20, USO1, PPIL1, RPS6KA3, HECW2, SETDB2, RBBP8, STARD3NL, ATG14, LYRM7, AGL, SNX13, UHRF2, DICER1, HSPA9, CPNE3, SCOC, ZNF507, CENPK, NKTR, UPF3B, AK3, ZNF518B, GGNBP2, RBSN, ABCC4, NR1D2, LPAR6, REV1, RIDA, UTP14C, MED6, ELOVL4, PLCL1, ZFAND4, ITGB3BP, PRPSAP2, ZNF45, ARAP2, PACC1, RAB14, CLEC7A, KLHL42, RICTOR, EFHC2, TMEM168, GLCE, ZNF551, ZNF548, RDX, CDC7, MRPS6, ZNF770, MTM1, RMDN1, MRPL30, TTC27, IFNG, MRFAP1L1, UEVLD, CYP2R1, CCSER2, UCHL5, USP1, VPS4B, CDR2, DYNLT2B, ERLIN2, RBM17, SLC35F5, PRPF39, PUS3, KIF5B, ITPR1, ZNF30, RCAN3, ORC3, HDGFL3, DRAM2, ZNF443, SNX24, ZNF502, IFT20, RNF145, LCMT2, BNIP3, SLC39A6, MATR3, ANGEL2, GOLPH3, INSIG2, SKP1, ANKRA2, CNIH1, TDRD3, SRSF2, MSH6, GSPT2, YWHAQ, POGLUT3, PIBF1, SEPHS1, PDE8A, IFT74, CLASP2, SUMO4, DNAJC25, RBM22, ECI2, NEMP1, ACSL5, ZNF273, COG5, AEN, SMYD4, STRAP, CD226, RELCH, KLHL20, NOP58, PDGFC, RYK, SPIN4, ZDHHC13, GNG2, UBE2E1, CDC42SE2, NCBP2, HPRT1, METTL4, ZCCHC14, STRN3, RBM12, PRIM1, PCM1, GOLGA5, PSMG1, STAP1, PIK3C2A, SLC16A10, SYPL1, CAND1, ETAA1, AGK, ZNF17, PLEKHA1, KRAS, ZCCHC9, TRA2B, DDX21, ZNG1E, CFAP97, ITCH, ASTE1, ZNF626, GPRASP3, CCDC126, TMEM165, RCAN1, MYC, LONRF1, RBBP6, WDR33, MTHFD2, SPPL2A, MSANTD4, NFE2L3, RAB4A, RBM45, NAP1L3, PRPF18, DHX36, UPF3A, TET2, C2CD5, UPRT, ATP6V1C1, ACVR1, MINDY3, TMEM14A, PRMT3, ZNF493, STAT4, ZNF550, NOL11, NR3C2, RWDD4, PDE7A, IFT57, TMEM209, CHAC2, ING3, ATAD2, TFB2M, HSDL1, VEZT, SECISBP2L, PHAX, ACADM, SNX4, ATL2, ZNF558, NIFK, CLDN20, FBXO3, AGPAT4, GLTP, ANKRD49, TBC1D15, MTFR1, STK26, IARS2, NGLY1, TNFAIP8, CAPRIN1, NBN, SRP72, BCAT1, LSM8, TSPYL1, ATM, GTPBP8, RAP2A, BTBD1, NOC3L, ORC5, SMC2, ATP6AP2, BRIX1, TTC3, GAR1, RPE, ATP1B1, SOWAHC, ARMCX3, MTSS1, CDC23, PRPS1, PSMC2, RPA4, HNRNPA0, GAB1, TADA1, BIVM, SREK1, STAM, CCP110, SLF1, PTBP2, THUMPD2, PIGK, FBXO5, CCNC, MRRF, SNIP1, PNO1, ZNHIT6, PDS5A, PALLD, LIMA1, NUP35, GOLGA4, GNPDA2, CUL5, RRAGB, USP37, METTL6, PDK4, HNRNPF, GALNT12, ZNF559, RBBP9, METTL5, BRWD3, PFDN4, WDR12, ZNF256, MIX23, PANK1, VTA1, BANK1, SLC38A6, ERBIN, MORC3, AHI1, N4BP2L1, ST3GAL6, LYSMD2, MED28, NAPB, PRNP, TMX3, CEP135, ZNF33A, GFM1, THAP1, ABHD10, GALC, OSBPL3, ARMCX1, STX2, HSD17B12, PRKCA, MFN1, ID2, DNAJB11, CCDC66, NKRF, SNRPA1, USP25, TIMM8A, TLK1, RAB11FIP2, RAD23B, ZNF235, RRM1, MKKS, ITGB1, SLC11A2, HMGN4, ANKRD46, EP400, SKIC3, PANX1, ZNF84, USP47, DYRK4, PGK1, GTF3A, SERPINI1, NKIRAS1, ANKRD34B, MTERF3, STXBP5, ZFAND1, MRPS23, CDC14A, RCHY1, TGDS, CENPQ, ASAP2, TTC33, STK38L, SAV1, NEDD1, JMY, NSMCE4A, TRIM24, ZNF181, DDX1, FPGT, ITGA4, DCLRE1A, HSP90AA1, TMF1, FZD6, SEC23IP, NHLRC3, AGPS, CYTIP, DLAT, NRIP1, BTBD10, SLC25A12, MTX2, MAP3K10, RPRD2, ZWILCH, CIAPIN1, ZNF614, LEPROTL1, OSTM1, TBCE, B3GALT2, ZNF583, CCT4, DDX46, ZNF431, KLF3, CSGALNACT1, CSNK1G3, YPEL2, UTP15, DPY19L4, SHPRH, ZFP37, IKZF5, HDDC2, PIGA, RFESD, ARPC5, NUP205, SOCS2, TMEM170A, MAGOHB, ZNRF2, BBS2, GFPT1, SLAIN2, SFXN1, MRPL35, LTN1, TCEA1, ARL8B, ZCRB1, ABCE1, PIK3R4, SGK3, PNN, CCDC88A, SOAT1, PRPS2, MTMR9, PPHLN1, CSTF3, NR2C1, MAPKAPK5, PGM2, HIBADH, AKAP7, GGPS1, KBTBD8, SPIRE1, INTS2, IFIT5, SRSF1, CNOT9, PFN2, EXOSC9, ABCB7, CBR4, SIRT5, AGFG1, TOGARAM1, DMTF1, PHLDB2, CHD7, GTF2E1, COMMD2, GRAMD1C, TTC14, CEP83, TIPARP, TMEM135, THAP9, ARID2, MTX3, BPNT2, LACTB2, GLS, DLD, RUNX2, SARAF, DUSP12, WTAP, VPS50, AMMECR1L, TNFAIP3, PNMA1, SHTN1, TM2D1, FNDC3A, DPH6, MNAT1, ZNF12, CIAO2A, LZTFL1, ANKRD17, DCAF10, ZNF649, NPC1, FAM111A, TBL1XR1, TAS2R14, CPAP, NUP160, YTHDC1, ZNF354A, DOCK10, CNOT7, ERCC8, SLAIN1, SMARCE1, RBM27, POLG2, USP48, GLOD4, HNRNPA2B1, GPRASP2, ZNF10, PGRMC2, HOOK3, ZNF611, PRORP, FAM135A, FANCF, ENPP4, ZNF260, ATP7A, ARB2A, MRTFB, LRIG1, MLLT10, MED23, STX6, RRP15, NSUN2, RNF170, RCN1, SPRED1, PNISR, NCK1, CLINT1, DMAC2L, ATOSA, RETREG1, SESN1, NUDT7, FBXO28, RFC4, FUBP3, BRCC3, C1GALT1C1, GMNN, ETNK1, ZNF789, NAA38, PTS, COQ2, ZNF805, PTPN11, MFSD6, DUS4L, CSPP1, PDIK1L, CMTR2, SIRT1, PPWD1, TBC1D31, ANKRD10, INPP4B, MYB, ZC3H14, MDC1, MRS2, USPL1, TRIAP1, IL18R1, COBLL1, ANAPC13, PRIMPOL, ZNF823, KIFAP3, CD69, GOLGA6B, ZNF561, MAP2K1, NETO2, ARV1, MRPS31, GIN1, PRKAB2, HSPH1, TRMT11, NAPEPLD, ZNF532, MGAT2, RAB22A, KHDRBS1, CREBZF, OTUD6B, CMAS, UBE2D2, SPTLC1, WAC, ZC3H8, CPNE8, RABEP1, RALGAPA1, SPART, HDAC2, GPR137B, CUL4B, G3BP2, TAF1A, CRNKL1, VPS35, DRC9, GPR160, ZNF83, HECTD1, GSAP, TMEM183A, PTPRO, CCR2, LRATD2, HNRNPDL, TRMT13, RPAP2, TCFL5, POLR3GL, WRN, TMEM106C, KRCC1, UBA2, ZNF844, CSTF2T, SCO1, MRPL1, KCTD18, TSPAN13, MAN1A2, NDFIP1, ENPP5, TIGD7, CWC27, FUT8, ZNF701, EXOSC3, EMC2, CAPN7, RRAS2, AMN1, MTO1, E2F5, CRLS1, WAPL, TCEAL8, OPA1, TUT4, KTN1, ZNF654, CYP2U1, CCDC59, SWAP70, MTMR10, UQCRB, AGA, PHF14, CLK4, CCDC25, ABHD17C, PDS5B, ADNP, MED7, POLR1F, HADH, CEP152, TRIM2, BEX4, BMPR2, FAM76B, PABIR2, ESCO1, GABPA, PLS1, ABCB1, DNAJC19, DR1, COG3, BZW2, GPHRA, BOD1, PRKCH, IQCB1, HMGN1, EI24, ALG6, ENOPH1, APPBP2, PDE4D, KRIT1, CUTC, GOT1, GPR183, PLA2G4A, FBXO34, MRPL50, SLC38A9, WDR75, DEFB116, G2E3, DDX5, OGT, EXOSC8, SLTM, THOC1, CD2AP, ZC3H7A, NSA2, ORMDL1, UBP1, PPP6C, LRRCC1, NMT2, SMARCAD1, H2AZ1, ZNF761, ELP2, DCUN1D5, DIPK1A, MRPL42, EPS15, SNX25, PPP1CC, COPS8, LGTN, DPY19L1, LDHA, ADAM10, PKD2, HLTF, RGL1, ZNF529, HSF2, ORC2, ANXA7, PTPN2, PARP11, ZNF175, VRK1, AASDH, HELQ, B4GALT4, ATF4, DTWD1, SLC35B3, TPK1, CRY1, NEK1, PDHX, SLC25A24, ACVR2A, PCMTD2, TMEM39A, MAGOH, FASTKD1, PRPF38B, BLOC1S5, PEX2, ZNF627
Column: 41598_2021_86536_MOESM2_ESM.xlsx-Table_S1-Unnamed_3
Caption: and atherosclerosis (Fig. 2). Constituent genes of the six modules are listed in Tables **S1**  Supplementary Information

Genes (29): NELL2, CD27, LY9, LEF1, EEIG1, SIRPG, TNFRSF25, ID3, LDLRAP1, EPHX2, NOSIP, CCR7, EPHA1, PIK3IP1, FCMR, SLC7A6, CD248, TCEA3, PRAG1, CD5, RAPGEF6, FLT3LG, MAL, UBASH3A, TMEM204, DENND2D, BCL11B, TSPYL2, KLHL3
Column: 41598_2021_86536_MOESM2_ESM.xlsx-Table_S2-Unnamed_3
Caption: and atherosclerosis (Fig. 2). Constituent genes of the six modules are listed in Tables **S1**  Supplementary Information

Genes (23): MMP8, OLR1, RETN, BPI, DEFA1, RNASE3, SLC2A5, CEACAM6, MPO, DEFA3, DEFA1B, ELANE, DEFA4, COL17A1, CEACAM8, OLFM4, LCN2, CTSG, CAMP, LTF, PTPN20, ABCA13, AZU1
Column: 41598_2021_86536_MOESM2_ESM.xlsx-Table_S3-Unnamed_3
Caption: and atherosclerosis (Fig. 2). Constituent genes of the six modules are listed in Tables **S1**  Supplementary Information

Genes (8): ZFY, RPS4Y1, TMSB4Y, RPS4Y2, USP9Y, EIF1AY, UTY, KDM5D
Column: 41598_2021_86536_MOESM2_ESM.xlsx-Table_S4-Unnamed_3; 41598_2021_86536_MOESM2_ESM.xlsx-Table_S10-Unnamed_3
Caption: and atherosclerosis (Fig. 2). Constituent genes of the six modules are listed in Tables **S1**  Supplementary Information

Genes (231): ZDHHC13, N4BP2L2, SS18L1, KIF5B, CCDC126, RETREG1, CRNKL1, CSNK1G3, RNF145, TM2D1, CCDC34, OGA, ORC5, SUMO4, CEP83, ZFP37, TRMT11, PPIL1, STRBP, MTM1, NEMP1, AMN1, PDE3B, HERC4, NGLY1, MAPK6, LARP1B, CLEC7A, IPO11, C1GALT1C1, RELCH, STX2, NKRF, SPCS3, STRN3, CLIP4, WDR75, RYK, SLC35B3, ICE2, CEP135, CDC14A, EID2, PAQR3, NR2C1, N4BP2L1, TMOD2, DIS3, ZNF83, DMTF1, ZNF30, CSTF3, HMGN1, KLHL20, ARID5B, MITD1, ATM, NFKBIZ, CLK4, SHPRH, CDK14, GIN1, UBE2E1, LRATD2, ATP6V1C1, ST3GAL6, TIPARP, STAMBPL1, FNDC3A, BRIX1, TBCE, USP47, GOLGA4, RPL23A, CNOT7, TCFL5, KHDC4, PGM2, ANKMY2, HADH, MCEE, ZNF260, RICTOR, MRFAP1L1, TRMT13, MINDY3, ZNF175, SLC16A10, PWWP2A, LPAR6, PPWD1, SMARCAD1, SESN1, EFHC2, BET1, PIN4, ZNF256, ZRANB2, REV1, CCDC66, BTBD10, SMAD4, MDC1, XPR1, UBE2D2, LRRN3, NDFIP1, ANKRD46, DDX5, RAB4A, ZNF10, ELF1, PCMTD2, NSA2, PRPSAP2, VAMP4, SCYL3, RFESD, PIK3R4, HECW2, THUMPD2, GPR183, ANKRD10, MATR3, CHM, SLC38A9, NSUN6, NBN, FAM76B, SLC35F5, LYSMD2, SLC39A10, YTHDC2, C2CD5, ASTE1, BEX4, HSPH1, RCAN1, PNISR, ZNF443, OSTM1, ANAPC13, PDE4D, B4GALT4, THNSL1, LEPROTL1, STK38L, ATP7A, BZW2, SNX16, BRCC3, TIGD7, VPS4B, ATOSA, DIPK1A, RPE, CAPRIN1, OGT, RGMB, SLF1, PIGA, CPNE8, PRPF38B, IKZF5, ATL2, RAB11FIP2, STAM, CCT4, TMEM39A, TRIM24, LONRF1, CSPP1, DUT, CYTIP, ZC3H11B, MED28, ZDHHC23, SOWAHC, CCP110, VPS35, TMEM170A, EID3, DNAJC25, FASTKD1, POLG2, PDE7A, ZNF823, AGA, DICER1, TBL1XR1, BOD1, ARB2A, MLLT10, CDC42SE2, STT3B, ZNF33A, ZCCHC9, RNF103, PIGK, APIP, TMEM168, TMF1, SOCS2, NMT2, CNOT9, CLASP2, ZNF548, HLTF, FBXO3, CUL4B, ZXDB, DEGS1, SNX13, SPTLC1, CNIH1, MTX3, SNAP23, ZNF594, TIMM8A, HNRNPA2B1, METTL4, MORC3, AHI1, WDR33, MRPS31, ZCCHC14, CDR2, SIRT5, MED14, VTA1, EXOC1
Column: 41598_2021_86536_MOESM2_ESM.xlsx-Table_S7-Unnamed_2
Caption: and atherosclerosis (Fig. 2). Constituent genes of the six modules are listed in Tables **S1**  Supplementary Information

Genes (27): TCEA3, PIK3IP1, UBASH3A, SLC7A6, PRAG1, LDLRAP1, KLHL3, CD27, MAL, SIRPG, LEF1, TSPYL2, LY9, CCR7, DENND2D, CD248, NELL2, TNFRSF25, NOSIP, ID3, EEIG1, TMEM204, BCL11B, FLT3LG, EPHA1, RAPGEF6, EPHX2
Column: 41598_2021_86536_MOESM2_ESM.xlsx-Table_S8-Unnamed_3
Caption: and atherosclerosis (Fig. 2). Constituent genes of the six modules are listed in Tables **S1**  Supplementary Information

Genes (22): DEFA4, ELANE, OLR1, BPI, CEACAM6, RETN, RNASE3, DEFA3, DEFA1B, AZU1, COL17A1, CTSG, CAMP, PTPN20, OLFM4, LTF, DEFA1, SLC2A5, ABCA13, MPO, LCN2, CEACAM8
Column: 41598_2021_86536_MOESM2_ESM.xlsx-Table_S9-Unnamed_4
Caption: and atherosclerosis (Fig. 2). Constituent genes of the six modules are listed in Tables **S1**  Supplementary Information

Paper: PMC8007808
